Gene lists read by software from the paper's tables and supplementary files (Rummagene). Names were converted to human gene symbols, whatever the organism studied; row order is not kept.

Genes (6): GAPDH, BAX, PROM1, ABCG2, TP53, FUT4
Column: Table_2.DOCX-0-Antigens

Paper: PMC12075184
